Source: Rummagene, which extracts columns of genes from supplementary tables. Genes are given as human symbols even where the study used another organism, and not in the table's order.

Genes (15): IGFBP7, IGFBP5, IGFBP1, IGFBP3, GAPDH, ITGB7, LPL, ITGA4, IGFBP4, PTK2, BGLAP, IGFBP6, COL1A1, IGFBP2, FABP4
Column: 13287_2020_Article_1982.nxml--Genes
Caption: and purity of the total RNA were determined spectrophotometrically by measuring the ODs at **2**  Primer sequences using quantitative real time polymerase chain reactionOCReverseCOL1A1AdipsinPPAR-γAdiponectinLeptinLPLFABP4IGFBP1IGFBP2IGFBP3IGFBP4IGFBP5IGFBP6IGFBP7ITGA4ITGB7FAKGAPDH

Paper: PMC7643360
